Paper: PMC9241446 (part 1 of 50)
Source: Rummagene, which extracts columns of genes from supplementary tables. Genes are given as human symbols even where the study used another organism, and not in the table's order.

Column: DataSheet_1.xlsx-Supplementary_file_1-Gene_symbols
Caption: R-packages limma (28) and clusterProfiler (29) respectively. The gene set libraries for GSEA ( **Supplementary File 1**)  Gene set library for GSEA  Click here for additional data file
Genes (1718): TCHP, SZT2, NPLOC4, SETSIP, APOC1, ACVR1, HSP90AB1, RHOQ, ATG13, RECQL5, UBE2C, STAT3, SKA1, CASP9, USP25, ABCB1, TAPT1, CBS, CPNE5, PCLAF, AGTPBP1, EHD3, PPIL1, ANXA2, FCGR2B, IFT56, HOGA1, C1QC, F10, EPHA5, MAK16, FXYD1, TRMT10A, SYT5, DDX39B, TJP1, SLC12A4, KCNE3, UPF1, EIF4B, YARS1, DHPS, MYD88, VCAM1, CTCFL, INTS13, MGME1, CDK9, SLC28A1, SLC22A13, MB, ATP4A, RPS6KA5, ALDOC, CIDEB, KIFC3, ANO3, TYROBP, PON1, IL34, TRPM2, LATS2, SLC22A5, CEBPB, BCL2L12, MAPK13, ZBP1, PPP1R12A, CATSPER2, TOM1L2, PPP1R15A, TTR, PPAN-P2RY11, CHID1, PICK1, CADPS2, GAL3ST1, MCUR1, BACE2, CCT4, PARP6, TPCN1, RAP1A, ACER3, MLIP, SFRP4, CCR1, KPNB1, SKI, ITGB2, MMP12, GSTM5, TMBIM1, NOTCH3, EGLN2, WARS1, RPGRIP1L, MLPH, CDKN1C, ARF4, CENPV, SCT, IK, TLR2, DDR2, RPS6, KANK2, KYAT1, AGK, PFKFB3, PLSCR1, TMED10, MAOB, HSD3B7, MGAM, KCNQ1, MYMX, STAT1, SLC26A9, ENDOG, CNOT6L, B3GAT3, RAD23A, STARD3, IL1R2, RTP5, NIPBL, CAMK2D, AOC2, SLC25A2, LYN, LARP1, SORCS2, UNC13A, GIGYF2, CAD, CASP8, ANPEP, PRMT3, FGR, ERRFI1, KLHL25, XBP1, RBM17, RNF43, SLF2, TNXB, STPG1, SART3, DDX18, SIGMAR1, PRKCD, OLFM2, PGLYRP4, KAT2B, IFITM5, STX8, SPTBN4, HNRNPK, PLOD1, NOTCH1, EIF2AK2, PTCD3, INTS12, CETN2, ADAMTS3, DKK1, RTN3, MSGN1, GADD45A, FOXE3, JUND, HDDC2, SPN, SYK, BORCS5, LIPG, IL1R1, SPINK5, PAN3, EGR1, ZFPM1, IL1B, CADM1, KHDRBS1, TUT4, ACTN4, SREBF1, KCNE1, H3C15, SURF1, ST8SIA1, NUP205, MAS1, TGM2, PTPRS, FZD5, NUP214, GABBR1, CDK19, ACSL1, ZC3H12D, PHC1, ABCA4, LYPLA2, STOML2, ACOT8, BRDT, ANKRD13C, MAP2K4, TSLP, NFS1, CD53, SCRIB, RUNX1, GAB2, PPM1B, CA13, GTF3C2, PHLPP1, PODXL2, KHSRP, MBD1, HCN4, UTP15, DMTN, MTFMT, H3-3A, PER1, FERMT2, YOD1, PNLIPRP2, PNPT1, DCX, SHANK1, IFITM2, RIGI, RIC3, HSD17B1, OSBPL8, EDEM1, ACTR3, OR8H3, NEU3, PLN, SLC9A7, CCNK, BMPR2, EXOSC8, SCFD1, INSR, FYB1, CDKN2C, GK, PODXL, HSF1, PER2, UNC13B, SEC24A, PRKAR1B, WNT2B, RFC4, PDE1B, CISH, GBE1, TUB, CSF1, NDUFA9, ENPP1, MYLIP, ATF7IP, ARHGAP44, ITGA2, EIF5B, COLEC12, MBTPS1, EIF4A3, PRKCG, SFPQ, DDB1, ANGPT1, ATP13A2, ANO1, PDPN, CCL21, CDKN1A, SLC16A1, MAP3K1, PINK1, GABRQ, TGFB2, WWTR1, NPNT, PFKL, SARM1, SLC2A1, FOXB1, GDF11, ENTPD5, RTN4RL1, NEK9, DAPK2, IGFBP2, CD276, PAX8, CBLN1, PICALM, PDIA3, WNT9A, MTRR, CEACAM1, POGLUT1, TRAPPC3, NFKBIA, SERPINB4, G6PC1, PEX1, MPP2, DENND4C, MYO16, ATE1, WDR48, DGAT2, FTO, PCMT1, PAXIP1, PSMC6, ADRM1, VPS4A, HADHB, CAST, HELLS, LHX1, MAP3K3, ECH1, HPGD, FPGS, PIGV, CARD8, GSTM3, PPP1R12B, LHCGR, MID1IP1, GSN, MRPS27, SORT1, DDB2, ZGPAT, TTI1, FXYD6-FXYD2, MCRS1, NLRP7, AICDA, DHX30, IRF5, LTV1, GPX3, AGO4, TCIM, PDHA2, SAMD9, OS9, TUFM, GP2, IFT122, ERCC1, LMO2, TXNRD3, SLC14A1, SPAAR, XPO1, CCBE1, DYNC2H1, NIN, TRMT10C, SMPD3, RANBP3, VCP, NUP93, PLAAT3, FOSL1, GBP7, AARS2, CYB5R3, NUDT21, SLC27A1, MID2, EGLN3, LEF1, AQP10, CENPX, TLE4, RNF168, NFE2, EDN2, NOS1, LIMK1, HILPDA, SPNS3, MLLT11, ARPC1A, CD6, ANKLE2, ABCA2, RFX8, SHH, CPSF2, PTBP1, MEPCE, KCNK6, SLX4, TPST2, LGALS3, ADAM17, AKAP13, RAB4B, CEL, USP36, PDCD10, PPP1R9B, GRM6, EDN1, CELSR1, S100A6, CALCR, RELA, GCM2, CTSA, BBS2, RBM4, MAP1S, SYDE1, LETM2, H2AZ2, NRXN1, WDR18, CCDC39, ARHGEF26, FLT1, SERPIND1, TSC2, IPMK, OGA, BRD4, GGT5, PRLR, PGS1, MLH1, GPKOW, HMGCS2, LAPTM4B, SERPINE1, NPPC, PLAUR, RALB, CCL23, ANKIB1, MECR, RNGTT, TBX1, SCIN, ACD, CDON, RET, SYP, IREB2, TEX30, NCBP2, PCGF5, APP, PRRT2, IMP3, SMPD4, SMG5, CRHBP, PPP3CA, GPRASP3, KDM1A, FGF18, MAP1LC3C, STAT5B, IL18BP, ACTA2, TFAP2B, F11, FLCN, LHB, ZFYVE19, RAB26, KIF5A, EPHA7, TOP3A, PRAF2, IGBP1, AGBL5, NPC1L1, ATF3, MKKS, GJC1, SH3GLB1, ALDH6A1, MAP2K5, HRH3, IL22, EOMES, BIK, TRIL, MCEE, TKTL2, DISP3, MYBPC3, FECH, SOX2, ICE2, NLGN2, SMARCA1, CAV2, GGT6, IL21, HGS, SLC45A3, RILPL2, CXADR, CRACR2B, HFM1, ACOD1, C1QBP, KLRC3, ALDH1A2, P2RX7, CDC50A, KIT, DHX9, DSP, UBE2W, NOG, POU2F1, MMGT1, GPR35, PALM, S100A1, IST1, SUPT6H, MYLK2, LIPT2, HSD17B14, TPR, SF3A3, ACAD9, MAJIN, MSN, PTGIS, TNFRSF21, OLFM1, GREM1, ABCB4, EDNRA, RWDD3, SULT1B1, TUBGCP2, FANCL, USPL1, PUS3, MTMR2, ATP6AP2, MAP3K2, F2R, NTRK2, IYD, MAPK12, WDR1, CALCRL, AHCY, DPH1, RDX, INSIG2, TSHR, TPD52, C1QTNF3, KRABD4, CYRIB, VDR, IL10, ENPEP, CASP8AP2, TLE3, UNC13D, BATF2, RBFOX1, CTSB, S100G, PKD1, NR1H3, AIF1, DST, EEF1A2, CADM2, EDNRB, PHF20, KDM4D, PRDM8, STX16, KDF1, KCNJ13, ORC6, TMSB4X, DPM2, NEUROD2, SNUPN, GLRA1, CFC1B, CPEB2, SULT1A2, TJP2, RAB5C, HEBP2, NR4A2, ATF2, TGFB1, EDEM2, TIFAB, CRB2, RNF169, CPNE9, WT1, ALDH1L2, CR1, SLC22A1, RPL22, SRGN, CSF3, LATS1, TSFM, DUSP3, DDI2, EPM2AIP1, CUL9, DDIAS, SAMM50, MEFV, PTGES2, CD274, VNN1, PNMT, MEF2C, AGL, SPON1, JAG1, RANBP2, ZC3H12A, PPP1R15B, FAHD1, CTC1, BATF3, ACVR2A, DUSP5, CELF1, NEDD4L, CRP, MECP2, HEY2, ANGPT2, CLN5, APOBEC2, RIPK3, ACADVL, SF3A2, MAGI2, CES1, SFRP2, SP100, BDNF, BMP4, CAMK1D, PC, NECAB2, MPV17L, GOT1L1, FUT7, DGKH, GMPR2, EHD2, ORM2, ZFP57, ACOT9, MIOX, STARD8, ALDH7A1, RNF10, HP1BP3, SLC36A4, WNT11, TSG101, ROCK1, KCNC2, MAP10, SPINK2, ANKRD27, OR51E2, RGCC, OGG1, PRKN, NRL, BRMS1, TMEM50A, CXCL13, CAND1, WNT6, PRDX6, ATP1A4, IDH1, OR13F1, NCOR1, GINS2, PLXNC1, SLC30A8, XCL1, SET, APAF1, SNX4, TOR1A, CPT1B, XRCC5, SUN3, RUVBL1, YY1, MBTPS2, NMT2, TMEM150A, ATOH8, AVPR2, FH, KRT1, ADAMTS4, PLA2G2E, RUNX2, UPF3B, TRIM62, CYP27B1, TH, FKBP1A, MAST2, CCR2, BCL2L11, NSF, PTP4A3, RBX1, IRF1, POSTN, PGAP1, SLC11A1, ZNF683, ASAH2, BLOC1S5, B3GNT9, RFK, TPM4, AMIGO1, ST6GAL2, RIMS3, BTNL9, PTPRC, AMER2, COX8A, ATP6V1E1, WRAP53, COA5, MVK, TOP2B, RNF41, PKD2L1, MFAP5, ACTN2, TWSG1, BBS1, EGLN1, TNFAIP3, SEC22A, GRHPR, CD300A, RABGGTA, SESN1, GRID2, TOMM20L, ZNF285, CARMIL1, JAM3, HSD3B1, RHOT1, AAR2, ISCA1, HIP1, FCN3, PARD6A, DHFR2, CDADC1, GAK, PTPN1, PPP2CB, KRT4, STIL, SRD5A3, HS3ST3B1, CSF1R, CRYGD, TRPA1, IL2RA, GFPT1, PTH, FBXW5, DEFA5, IKBKB, NXF2, STS, MYOG, CAVIN2, FGF8, CXCL8, GSS, TICAM2, RCVRN, GCGR, ACE, USP9X, KLHDC3, KDM4A, SDHD, SLFN14, KRT14, BTBD18, HSPA1L, SLC12A5, DUOX1, CRHR1, RAB3A, NCKAP1L, TTLL7, PLA2G1B, FRS2, GLYATL2, GCH1, CLIP3, UGT1A10, CETP, WHAMM, CARD10, PDXK, SLC12A3, SEC14L3, DHX33, DOCK11, GUCY1A1, TNFRSF10B, NUS1, SMAD2, HDAC1, ARHGAP21, SRRM4, PATL1, GPR18, TGFB3, SDHB, CLK2, CPA4, RASA4B, TDRKH, ANGEL2, RANBP17, SUN2, MYL5, PCP4, NCR3, GOT2, NPR1, FABP2, SP1, CAV3, OR7G3, PANK3, TPH2, MAPK8, QTRT2, LRCH1, EGF, TOLLIP, SND1, TRMT112, COL4A1, TRPV4, TMEM161A, F7, DOT1L, DUT, RAB27A, PXK, SUZ12, CCS, MEF2D, WSB1, DUSP12, MATK, RABGAP1L, PID1, BLM, RPSA, SDS, IL6, GGCT, HSPA4L, IL5, GALNT13, DPM3, AKR1B1, TRADD, CRADD, NOS2, HAX1, KDM5B, MYBPC2, NPY1R, SOX4, MTCH2, ZDHHC14, GBP6, SLC25A19, PLA2G4C, SLC26A1, GPX1, ITGA4, PIK3CB, HSP90AA1, KANK3, TCAF2, CYP4F2, G6PD, TMOD2, CDKN2D, FBXW7, NOTCH4, CMTM8, ARRDC1, LRP2, TYMP, MYO1C, SETD5, ARFGEF1, MGRN1, ELOVL1, RHBDF2, GFI1, UNC93B1, MMP3, GFM2, LIG4, OAS2, AHI1, PORCN, TRIT1, KMT2E, KIF22, LAMB3, MOXD1, RYK, GABRA3, SLC37A1, ETAA1, APOBEC3F, PTGER3, BCAP31, RIC1, SEMA4A, ATP5F1D, STARD4, BAIAP2L1, GALNT8, MAP4K1, ITGAM, PPP2R1A, SLC34A3, CYP2C9, PIGT, WRN, ARSA, COL1A1, CHGB, HES7, CRB3, IL20, ABCC4, CD86, CAPRIN1, NCOA6, ZER1, NPS, RSPH4A, VKORC1L1, USP47, DIAPH1, NOP58, TMEM59, CHP2, GALNT7, FBXO3, CHRNB4, SOX3, NLGN1, CRLF1, C5, CD4, PTPRN2, BRSK2, SPEF1, ZBTB17, EPGN, CIMAP3, CTNNBIP1, FBXO2, POLR3GL, PPP1R14A, PTCH2, BRSK1, SMAD3, MALL, DKC1, SUPT16H, DOCK7, CSNK2A2, LYNX1, DAB2, ARG1, CYFIP1, USP28, DCP1B, ABCC5, RARRES2, CDKL3, SLC11A2, C4B, WDR37, BRPF1, TIRAP, APOBEC3D, GPR15, ATP5IF1, ANGPT4, ZNF274, EDA, ACOT2, SLAMF1, CTNNB1, UVRAG, PTGFR, UQCRB, TRAM2, GPSM2, ZNF365, F11R, NDUFA12, MED1, CAV1, CTBP2, IL4, MAP2K2, DUSP10, HFE, CENPU, CAP2, GREM2, LPL, IDUA, SMARCD3, DCLRE1C, CLTRN, HDAC4, MAP1A, YAP1, CPN1, PDIA2, SETD6, PRMT7, TRPC6, CHAF1A, STARD7, WNT10A, NFAT5, HRK, ALDH5A1, MMP8, ARFGEF2, NRP1, NUDT12, CD320, FCRL3, IFT43, ABHD14B, TBX2, CERS4, PFKFB2, GK5, FXYD5, CARMIL2, SLC36A2, TAF1, CHGA, ACLY, SRPK3, PPARA, WDR59, FDPS, GALT, ANAPC15, RGS2, IL33, AIM2, PLEKHA2, HEXIM2, NBAS, NOS1AP, SMARCD1, PRM2, THBS1, NCAM1, HTR2C, SLC25A38, SEMG1, CCNYL1, COL17A1, LRRC26, GFUS, HEXIM1, NR1I4, BECN1, APCS, CSPG4, RMI1, MINPP1, SRP19, OAT, TAS2R50, DERA, WDR82, SLC32A1, BTD, SCARB2, PARPBP, NCOA3, NTRK3, GOLGA8T, ABCA1, SLC25A4, RELN, SEMA6A, PSMD9, PRDM9, THBD, CYP26A1, MSL3, CEBPA, ACE2, DFFB, SYNGR1, METAP1D, CDT1, RAB2B, KCNJ5, UBIAD1, DDX5, GHR, GLUD1, GTF3C4, REXO2, KCNMB4, NCOA2, MSH3, GRXCR1, DARS1, AP1S1, RHOA, GAMT, RNF34, SOCS3, GRK2, MX1, RAB1A, SLC35D3, CAVIN1, RAP2B, YES1, EEFSEC, HKDC1, B3GALNT1, TMC2, JUN, AOC1, NDE1, EGR2, SLC24A2, COL1A2, GRM4, CPLX1, IHH, STK10, CLEC3B, BCKDHB, MIDN, PFKM, TRDN, PCYT1A, GLS2, PHOSPHO2, HAL, BLK, MAP3K4, CLDN2, HOMER2, NOM1, INPP5A, CXCL10, PPIA, LPGAT1, HOXA11, UQCC3, ASS1, FIS1, IFNL1, SRCIN1, CD177, DMAC2L, DPAGT1, SLC7A5, WWOX, CCL25, PLA2G12A, REG3A, CRTC1, PPEF1, DCAF1, CITED1, LUM, APOBEC1, SLC39A10, SLC25A17, HOMER3, NR5A1, CUBN, EFEMP1, PLK1, GRIN2B, PRELID2, CHST9, AP1G1, MYEF2, KCNJ10, FABP3, NOL3, HMGCL, FZD2, NCKAP5L, AGPS, TSEN34, RBMY1A1, CBARP, PLEKHG2, POP7, NECAB3, YTHDF2, DAGLA, MTCH1, GUCY1A2, MYBPC1, PSMB9, GNG2, PLEKHG5, BTN2A2, GABARAPL2, RRAGB, ADH4, GNGT1, RPL5, MUC1, RB1, TTC39A, RALBP1, PHLDB2, RAB3D, PHOX2A, SPAG17, MTPN, UNC13C, PANK2, PLK4, DCPH1, SYCE3, TBP, HSPA9, ZNF281, CYP2C8, TOE1, FOXP1, RAD21, KDM2B, ATG9A, THTPA, PNP, ABCG8, SFSWAP, DTX3L, PRG3, PSMD10, SETD1A, UNK, HPGDS, SETD3, DCLK3, APOA2, PECAM1, ATRX, TST, VPS9D1, BST1, TF, HS3ST1, NKX2-8, MOCS3, USP7, DGCR2, DYNC1LI1, FGF7, BAD, COQ5, FGGY, PRKCZ, PRKAA2, NR2F2, WNT5A, TPK1, SENP8, VKORC1, PPP3CB, CXCL9, APH1A, UBE2I, RAB34, MYO1E, TRIR, CFAP73, CYP27C1, POPDC3, KCND3, WWC1, STK11, CACNB2, EXOSC6, NUDT11, MEF2A, ADSL, FGFBP1, SLC35A3, PRM1, CNOT7, GINS4, PEX19, SDF2L1, AASS, UGT1A1, MANBA, PKLR, MON2, FABP7, KCNIP2, SPOCK2, NUP107, CHUK, TAP1, EXT2, MAPT, TP53, DYNLL1, RBFOX2, MBD4, ATAD2, SEMA5A, MMP7, SULT2A1, PLTP, ANKFY1, CRYZ, LIN28A, GRIA2, SMARCB1, TIPARP, AHCYL1, PYCARD, CD74, SIRT2, ACSL3, SLC22A4, PCF11, TRIM40, ZDHHC1, ZFP36, ZRANB1, PCDHB16, PRKCI, SYAP1, BPIFB1, AK1, LST1, ADD1, HSPA5, CDH23, PTPN2, FUCA1, NOP14, ANXA1, CD163, GPR17, ARNT2, ZC3H10, CREBBP, RECQL4, ZNF593, UBE2H, FGB, CD70, ALDH4A1, CPSF7, PHF13, CABIN1, PTEN, TIGAR, COL2A1, H1-8, SMARCC1, SLC45A1, KCNJ11, ASXL2, COPS5, TLE2, SMOX, SLC25A1, TRHR, SKOR1, CHRNB2, FZD1, SMAD4, NPM1, LINGO3, MYT1L, PHLDA1, MTERF4, GUCY2D, FMR1, FOXH1, IL4R, OR5T1, UNC119B, GSDMD, AHSG, CDX4, HACE1, PAICS, GCSH, BTAF1, NGFR, CYFIP2, HDAC5, IL17A, GPLD1, CHRM3, SOX11, ACHE, SNRPN, RUBCN, EPO, CD40, LRRN4, MARCKS, STEAP4, SLC1A1, MTAP, MBNL1, B4GALT3, EPHX2, ATG10, VANGL2, IL23A, TPI1, ITGB1, MSRA, ALKBH3, FANCI, HUS1, MCAM, CDC34, ECM1, DUSP6, NDFIP1, SPHK2, FAM3A, PLK5, MAPK14, DAXX, SCN10A, ST18, RAD51C, KLRK1, SEC61A1, PPIL2, SUCLA2, ADIPOQ, GHRHR, TP73, MAPK11, PIAS4, VCPIP1, KL, GCKR, UBE2A, PDE4D, UBL4B, CASR, FOXA2, ATP6V0C, PDGFRA, EMP2, PTPRU, ATP6V1G1, H3-5, CD2, PDGFRB, GABRB3, SPAST, CDS2, FXR1, ARSB, KRT6A, PARP10, APLP2, TCF7L2, DDX17, ADCY3, LTN1, PIK3IP1, IMPACT, ECD, IL11, OTUD5, AMFR, ZNHIT1, MC3R, RBKS, PTGER2, SLC44A4, DOCK2, SESN2, FLRT3, ING4, CCL26, MAVS, TLR1, PTPN18, ITGA1, HDAC6, CDH9, CYP2A7, BMP2, SLC4A11, EPM2A, MME, FYCO1, FAM161A, SEMA3A, CBR1, IL4I1, CDCA5, PRELID1, GNL3L, WNT3A, SRP9, SNX17, ABHD5, GPM6B, SETDB1, CADM4, PRKCH, PMM2, HSD11B2, EYA2, CXCL12, PNPLA8, TIMM9, POLA1, ACBD6, MILR1, MED4, RYR2, RIPOR2, FBXW11, CDK18, CHORDC1, NFASC, ASCL1, GUCY2C, ANKRD17, KANK1, PSENEN, MYOM1, GUCY1B1, SGIP1, MEOX1, HSPH1, GEN1, CACNG7, JAG2, NCAN, SSB, FES, EXOC3L1, IKBIP, CLSPN, BMP5, AMD1, KNSTRN, ITGB4, GSK3B, ATAD1, GPR37, OPN3, RTL10, AADAT, CELF3, PHB2, SLC46A1, SLC25A18, ACTN3, SCAF11, HS3ST5, EIF2B5, SRC, PRPF39, OPRPN, ZBTB18, RRM2, LACRT, UBE2E2, PRX, ENY2, APLF, CLN3, EXD2, GOLGA5, KCNIP1, CRLS1, ZRANB3, CPSF6, MTMR1, AP4M1, CDKN2A, BPNT2, EYA1, TNN, IL1A, CD84, NR4A3, KEL, USP8, GBF1, RETSAT, KCNB1, USP14, DDR1, GNG8, SKIC3, DMXL1, ATXN2L, ACSL6, TMOD1, AXL, SLC16A2, FARP2, GJB1, TOMM40, USP6, LMTK2, BOP1, RNF2, ACVRL1, ANKRD16, EPHA6, WNT5B, RXRA, IFIH1, BRAF, APELA, CENPE, DIS3, ZBTB16, ENTPD1, CHRNB3, PARP2, PIWIL2, ESRRB, MDH2, MYB, MSR1, RPS8, IMP4, RYR3, PDF, ADCY1, IFRD1, ATG3, AFG3L2, SYT6, PARP1, CYP17A1, SPR

Column: DataSheet_1.xlsx-Supplementary_file_1-Unnamed_4
Caption: R-packages limma (28) and clusterProfiler (29) respectively. The gene set libraries for GSEA ( **Supplementary File 1**)  Gene set library for GSEA  Click here for additional data file
Genes (2209): PNMT, MAPK14, BORA, SLIT2, MYBPC2, EPO, HYAL2, ZNF703, IL10, NELL1, CENPX, BIK, FMR1, CLIC5, STEAP1B, USP4, CDH8, ST18, PRMT2, TYW5, LPCAT3, CYFIP1, SDHC, RC3H1, RGS2, DCANP1, SUN2, ENTPD2, TAPT1, BTN3A2, ACOD1, PPIL2, JARID2, MX1, CELF1, CPS1, IL20, NCF2, SULT1A1, RHCE, AQP7, BACE2, CD40, BCKDHA, ELL, GLDC, MIGA2, SLC17A6, NECAB2, CTDP1, DTX3L, TUB, PYCR1, SOX9, PRM2, JAML, APOA2, STAT3, TLE4, ABCC4, GUCY2C, NDST3, CDK11B, RBX1, INSIG1, NGFR, CPSF7, IL15RA, PINK1, IMP4, DYRK2, SCN5A, ZFYVE19, GPR37, AKR1C3, B3GAT3, UBB, CYP2U1, SLC17A1, LNPEP, SYCE2, ZNF683, HRH3, ATG14, CTNND2, TNFSF4, SETD6, SCARB2, PKIB, TUBB, DPH2, NDFIP2, SETD4, POLDIP3, EGR1, ALAS2, F11, FZD9, TAP1, EIF2AK2, PANK4, APOC3, PNLIPRP2, GPR55, EGR2, PLK3, CITED2, CUL4B, IRGM, RBM4B, HARS2, CSNK2A1, SPN, BLOC1S6, SLC25A5, NPM1, PDGFC, SNX5, TRIT1, SYT4, SFRP5, RRP8, NLRP9, SLFN14, APP, RPL23, IST1, SLC2A12, UCK2, MED25, SGO1, VPS33A, MAP2K2, SDC4, NIPAL1, DAXX, FBN3, GPKOW, CLN3, CYP2A6, RIPOR2, EXOSC5, ANKRD26, FOXC2, NKX2-8, SMCP, PANK2, PEX14, LIG3, MYO1E, PRKCG, RNF125, UNC13D, MGME1, WIZ, KCNC2, FNDC5, MUC3A, DHRS3, PNPT1, ADGRD1, NEK6, POGLUT1, KRT4, TAF1, RGS14, UGT2A1, IFT54, PPP1R14B, GREM1, TOM1L2, RPIA, WWTR1, GSR, GPD1L, FKBP1A, ARHGEF4, CDK1, CFLAR, MAP3K3, LPGAT1, KDR, CIDEA, SLC12A2, PRDX3, CT45A10, SPINK9, LYN, EGF, ADSS1, GPM6B, GTF2A1L, HILPDA, OR51E2, PET117, CHERP, EPB41L4B, FGFBP1, KCNJ12, KHDRBS1, EXOSC8, PELO, OCRL, OSBPL7, TCAF2, WNK2, DIMT1, CYRIB, GTF2B, DLX1, SUPT6H, CPA3, ATP6V0E1, NOL3, PANX2, GATA4, EYA1, MCTS1, RAB3D, DCUN1D4, MRPS27, ALDH3A2, MRLN, UNK, HMGCS2, ARFGEF1, CA2, PFAS, PTPN2, APOBEC3G, ZNF451, LTV1, HLCS, NID1, ACTN1, PROX1, PDGFB, IFNG, B3GALNT2, HOMER2, SDIM1, GOT2, AGT, MEF2D, ACTN3, ITGB3, TLR1, SORD, KDM2B, SLC1A2, NR1I4, RAB20, SLC2A1, MYMX, TPCN2, SEC13, NLRP12, WNT10A, ARID3A, PRKN, PTPN22, HSF2, GSTZ1, CD86, ANXA5, FGF16, PEX10, AICDA, COX8A, RGS5, REG3G, GSTM2, PYGB, CUL7, MPP2, CPSF4, KAT2A, ZC4H2, NLRP7, GBP6, MSN, SLC33A1, PPP1R14A, IL17RA, RASGRF1, AUTS2, WNT11, RDX, NPM2, OAS3, CEP135, IL6, DEFA5, EIF5B, MRPS18C, SPINK5, CARD10, FEN1, NFIB, ABT1, GDF3, KCNJ6, SELENOS, DDR1, SERPINA1, LRWD1, SGPL1, HOMER3, ADIPOQ, GSTO2, GUCY1A2, HSPA9, PTCRA, IRS1, UBR5, CADPS2, LGALS3, ATP1B4, EIF6, VRK1, TRPC7, DSTN, PARD3, PHF13, CASTOR1, MEF2C, GLS2, CCNT1, BATF3, ARG2, ENTPD5, HSD3B1, STAT1, PPP1R15A, RIT2, NIBAN2, IMMT, DIDO1, PLN, LRRK2, GHRH, MDGA1, SMARCAL1, SLC22A16, ABCG8, TRIM40, PATL1, SERPINB2, ADAM12, SYNGR1, GSN, HSF1, PPARA, HS3ST3B1, SLC9C1, PIH1D1, B3GNT8, WDR37, CDKL5, KCNE1, MAP1S, CEBPB, CAND2, TAAR1, GSTP1, EXOC3L2, CENPF, ANKRD27, ACBD5, ADCYAP1, TACR3, TSC2, RAP1A, CHST7, SMPD3, MVK, HGD, ALDH1A3, TUT4, NDE1, CTBP2, CCND3, APOBEC1, PDCL3, POFUT3, SHISA6, ATG10, SLC30A8, DPAGT1, SREBF1, NBL1, CARMIL1, ITGA4, SPACA1, SLC36A2, ANGPTL8, NCOA4, TFRC, TET1, STX16, CYP17A1, PON3, COBL, NUFIP1, NEK7, ANKLE2, ELOVL1, DCLRE1B, ALOX5, KRT1, EDN1, GNB1, TIMM8B, PEX5, VPS37B, PMM2, MEF2A, ERCC6L2, GNPDA1, MAPT, NUDT10, P2RY12, BHMT, ATP5IF1, PDHA1, DIS3, PEX19, TEFM, ESCO1, PSMC6, RFC4, CALCR, GUCY1A1, COX18, PHF23, CCDC13, PRMT6, STRAP, NSUN2, IDUA, CYP26B1, IFNL1, RBP2, SESN2, HDAC1, CASP8AP2, SNX17, KMT2E, ADARB1, ARF4, HADHA, SREBF2, DHRS9, EXOSC7, NCKAP5L, CRYZL1, CACNG7, CFAP20, ATP1A3, NPR1, GFI1, DGKQ, DDAH2, KRT5, USP7, ATP6V1A, LRMDA, CNOT7, FANCI, PCDHB14, SEC24C, CEBPA, SKOR2, TCF12, PRKAB1, ELOVL2, TMSB4Y, PFKFB2, DDX3X, WBP4, PHB1, ACOT9, LCK, SEMA3A, GSTM4, OXTR, FOXD1, RTN4RL2, FOXA1, RAB3B, RFXANK, PLA2G2F, TENM3, KDM8, FER, GTPBP4, IDH1, AFAP1L2, CAMK2D, ATP2B4, CNOT6L, CHD7, DUSP2, ERAP1, OPN5, CTNS, KCNB1, PCGF5, SMURF2, TRAF3, PDLIM4, SHQ1, CAVIN1, RXRA, UBE2E3, RB1, WNT3A, IGFBP1, MTERF3, KAT5, CCL24, GOT1, TOP2A, TNFRSF21, RWDD3, NOS2, BLK, PRPS1, PON1, EREG, RUNX1, UST, FAF1, TRPC6, EIF5A, EXOSC10, NUP205, PDCD10, PLEKHA2, SP110, FTO, RAB33A, PXK, XCL1, MBD5, H3-3A, EPHA6, KLRC4, EIF2AK3, OMD, MGST2, TOP2B, PAK2, HEY2, NUP98, WNT5B, CHN1, THBS1, RET, FOXC1, LETM1, CAPZB, MYO7A, GRXCR1, HOOK3, RNF213, ACER2, CDSN, MESP1, MMP3, CCT4, RPL7L1, ACVR1, TMOD1, TMUB1, HPN, NDUFA9, HELB, CYP2D6, CHRNB3, CCNT2, RECQL, SLC44A4, EGR3, GSTM3, AATF, MOXD1, SBNO2, BECN2, GSK3A, BBS2, GPATCH3, PTPRS, CLC, ATP6V0C, PDGFRA, TGFB1, FDPS, DUT, MTCL1, WIPF1, NDRG4, CYP51A1, PIGS, PEX3, ARHGAP29, SLC39A1, TRIM6, CDKN2A, AP2B1, HSPA1L, GJA5, SLC36A1, CYP27B1, ISL1, DAB2IP, RELA, RFK, NFKBIL1, ARFGEF3, CLASP1, TBX1, TMEM100, UBL4B, NPPC, CCZ1B, SGIP1, OSBPL9, ORM2, HNRNPU, RAB2A, MLIP, NLGN1, PLEKHG5, H2AZ1, MDK, OPRM1, STOML2, STX8, KDM1A, BECN1, SMAD2, STING1, ACE, SLC16A1, TCF7L2, DLG1, ELOVL5, SEC61A1, ANGEL2, HS3ST1, FXYD1, CADM3, EPM2A, ACLY, STIL, RFC5, RAB25, RNF26, CBS, SLC12A1, CDC45, TKTL1, B4GALT4, CD300A, GBA1, CAV2, APOC1, AZIN2, SCAF11, CLRN1, SFMBT1, SSB, KCNQ1, KDM5D, PDPK1, FOSL1, TOR1A, KDM4D, SCUBE1, MC1R, STXBP1, FCGR2B, ENTPD1, TMEM201, RPTOR, SYCP2, GJD3, STK26, SH2D3A, LSS, TMEM86A, DLST, PTGIS, ABL1, CTR9, TMSB4X, DEK, WDR45B, RARS2, TBXA2R, CENPV, ZNF284, RANBP17, FZD5, GDA, KL, SOCS1, CHGA, ZRSR2, FCRL3, FGGY, INSIG2, IL5, DFFA, HOMER1, PC, SLC46A1, CXCL10, SCPEP1, PRKCD, ODC1, MCIDAS, SLC48A1, ZDHHC11, MLH1, PGLYRP4, IHO1, PGLYRP3, PISD, CBR3, MYBPC3, TDP1, KLHL15, GGTLC3, LACRT, ZRANB1, TOE1, PTHLH, CMPK2, DPY19L1, GNPAT, KHSRP, VPS4B, FBXW4, PNRC1, FKRP, TMED10, SERPINE1, BAHCC1, CPSF6, PSMB9, EIF2AK4, AOC3, PLA2G2D, GRM6, POU3F2, PLK1, EPB41, DDX17, SLC30A7, EDEM2, IDI1, PIK3CB, HSPA8, FUT4, TMEM108, TRPV4, PACRG, CA12, GRK5, TSG101, PIAS4, DAGLB, DCAKD, IL11, LSAMP, PPP2CB, EPHA5, PRMT3, WNT5A, BLOC1S1, TP53, GLCE, ESX1, HPS1, DAAM2, SHISA5, CAVIN4, DCC, CYP24A1, MPP4, PLXND1, CACNB2, RIPOR1, IL18BP, TIMM23, KDM4B, ZBP1, DUSP6, KIF22, ADAM17, STK11, RAB3A, IL1B, ZC3H12A, DDX5, USP14, IL23R, LRRC38, DEFB104A, BRAT1, LPL, SHC1, ETV1, NEFL, PPP3CB, UXT, TNFAIP3, DHX34, CDS1, LINGO2, HDAC3, IL12A, TBCCD1, SENP6, INPP1, PAXIP1, VDR, SLC25A29, TUBD1, BCL2L11, TFAP2B, TSC1, NEDD4, ACADVL, SEMA4A, CRCP, PHYH, PLK4, DDAH1, HDAC5, SIAH1, SNF8, LIG1, NUP93, ADAM11, PAM16, OR13F1, PCYT2, CTU2, NUP214, MIPEP, CPEB2, TRMU, PTPRO, CXCL9, IAPP, SPTBN4, FOXB1, HMGA2, ECM1, GGT5, TRMT10C, AGO4, CRTAM, BTG1, TPH2, ATP5PB, U2AF2, PPP2R1A, KSR1, ARF1, CLTC, CYP2W1, WRAP53, GNG2, CYP4A11, CBFB, NCOA2, SULT2A1, ADAMTS16, CUBN, PARP1, WTIP, KCNK7, CDKL3, HK1, ABCB1, EFL1, KRT71, CTBP1, CAVIN2, SAMD4B, MECP2, IGF1, SHH, PTCH2, EIF3A, CD81, PRKCZ, NCOA3, REG3A, DUSP5, PAICS, UBE2I, ZNF365, ESPL1, TH, MYLIP, ENPP2, PTPRF, MEAF6, SLC26A3, PID1, JMJD6, ADAMTS8, TGFB3, DGKG, RHBDF1, ACTR5, FZD8, SRPK1, CCBE1, PRG2, CADM4, TPCN1, DNMT3L, CSF2, BLM, SP100, AGK, UPF2, CPSF2, DDX28, HMGCS1, CXADR, HUS1, RMI1, SEMA4D, SMARCA2, PRKAA2, CASK, STMN3, TGFB2, ALDH4A1, FICD, ZFP36L1, TRIM71, PCGF3, TMBIM1, ABCB11, CNOT1, ACTR2, CYP4A22, NME5, RSPH4A, DENND4C, MAL, LEF1, NTRK2, AGL, BCCIP, ST8SIA3, TLE2, HSPA1A, SPRED2, XRCC3, CXCR4, EPHA8, SFPQ, GAL, NOS1, EED, ABHD14B, TBX2, XRCC6, ISY1, RYR2, HIF1A, SAMD8, GCG, FZD10, APOA5, SCT, CSF1, STX18, CCL26, TSHR, USP8, GP2, WWP1, ANO1, SHMT2, CTSA, SELENOT, GADD45B, OR8H2, CADM1, PPP1R12A, CCT2, ENPEP, MED4, IGBP1, DUSP1, LMO2, SLC10A5, AGTR1, NOP14, CFAP73, CDK6, CPNE6, TRRAP, DDR2, RPL24, IL18RAP, HCN4, PIGP, GFPT2, ZNF580, ABCA5, TAF13, SYT5, MYLK3, GALT, SND1, CLDN1, ATP6V1E1, AKR1D1, AHSG, MMD2, GLUD1, PURB, PKDCC, PCDH15, STAU1, SPHK2, RTN4, AXL, IL23A, RBFOX2, SLCO4A1, MAGI2, CXCL13, COA1, HELLS, TPM3, KCNE5, NOG, BGN, SLC36A4, CD6, DMBT1, FNTA, CMA1, EMP2, WT1, PALS1, AHI1, ZIC3, GOT1L1, MCRS1, ZDHHC20, KYAT1, CXCL11, SMG5, TIRAP, SLC13A4, FOXP1, NR1H3, BET1L, SUZ12, ZNF804A, EFHC1, TNFRSF11A, MBD1, NDUFA8, SMUG1, SNX2, IFNL3, FBXW11, STAG2, TSEN15, ITGB2, HHLA2, NCBP1, STARD8, KIRREL3, C2CD5, MIF, STAT5B, AEN, OSR2, LIMK1, MICAL2, WDR18, PHLDB2, SRC, FKBP1B, FGF2, USP45, ANGPT4, DKC1, IL21, FGG, MT2A, MAF, SLC26A9, IDI2, EGLN1, WSB1, CHD1L, TNK2, GHR, IL1R1, FUCA2, IL1R2, GRK1, SRGN, BNIP2, PTPN14, MMP14, ATP1A4, PNKP, PPP1R16B, ERLEC1, VLDLR, MAOB, PTH2, PRLR, SRCIN1, AKR1C2, BTG2, CDKN2C, KDM5C, CD63, NEMF, HES7, NUDT21, FAS, RAMAC, AKAP8L, DST, MAGEF1, RUBCN, SLC45A3, P3H3, SLC4A10, CCL21, NSUN5, ALG9, SURF1, SRD5A3, DYNLL1, PFKFB3, GPX1, ADCY5, GSK3B, ISCA2, PDX1, PCSK9, DGAT2, DEFB118, SLC16A2, OAT, PLCL1, USP26, CMTM8, CARD11, MID2, MBTPS2, KITLG, PRKCH, SYAP1, CAST, TRPC4, RTN4RL1, PKLR, CDC23, APELA, CHRNB4, PAGR1, TUBGCP3, ROCK2, AOC2, G6PD, DYDC2, IKBKB, ACOT8, TBP, YWHAB, NPC1L1, ETFDH, PCCB, CALCOCO2, CDKN2D, USP15, CR2, STEAP4, FBH1, TYMP, USP17L2, USP6NL, PDE4D, BMPR2, FABP3, BDNF, ITGA1, KCNIP2, MANBA, GLMN, TNFRSF12A, KAT2B, NMT1, ZBTB16, DPM2, DYRK3, PLA2G12A, PODXL, SELPLG, RHOT1, SNX3, NDUFB6, IL4, F2R, GOLPH3L, FAM170B, CISH, SEL1L, PXN, CDC25A, GRIA2, AMBP, USP9X, TDO2, CFAP53, CASP8, RAD51, ENPP3, ARAP3, SLC12A4, ATP1A2, GPLD1, LTK, CTNNBIP1, SLC3A1, ARNT, WDPCP, CATSPER2, IRS2, PPP5C, CCR1, SH3BP1, CHST9, DMPK, FOXD3, CCL25, CDK19, CHRM4, MCEE, LY96, FGF10, NLGN4X, STK25, GABRA2, PPDPF, MYOG, AWAT2, ADD1, MBD4, ATRX, VNN2, GCM2, PTPRC, TRDN, MYOCD, MCTP1, F2, GABRB3, HECW2, AGO2, RAB11FIP2, PPP4R3B, ATG3, PCSK2, ST6GAL1, GH2, PPP1R12B, ADRB1, SCN11A, ARSB, CDH3, ZFP36, TLR2, PLSCR2, SLC2A2, COL16A1, DPM1, GTF2H1, POU4F1, GTF2A2, LFNG, PSMD11, MTOR, PRDM8, SHMT1, SRP9, FAF2, REV1, KANK1, MOCS3, NDC1, RFX4, F12, BCL10, RHBDD1, SLC22A24, PDHA2, MSH6, SLC1A1, SMAD3, CRADD, RAB10, USP37, KDF1, ENO2, CHIA, POLR3A, FARP2, CCT3, DLG5, EPHA7, TNFSF18, UBXN1, PYCARD, HLA-C, DGKZ, SYTL2, SPINK2, CREB3L1, BST1, JUND, UNC13A, GABBR2, EDNRB, MAPKAPK5, ACTL6A, RBL1, EFS, SRR, TG, WARS1, PDGFRB, CERS5, TEX101, LRP6, CAP2, KLHDC3, SMARCC2, BBIP1, LRRC15, YWHAE, BTNL9, RPUSD1, UBE2S, DSP, ITGB1, SVIL, RPL22, OLAH, NDUFC2, GPR35, APOBEC3F, PRKD1, CTC1, VPS4A, TTLL6, RBCK1, PYHIN1, SETD1A, PSENEN, ZYG11B, IL1RN, NQO1, KRTDAP, PPP3R1, FAM89B, TPST2, HPCAL4, TIMP3, PRSS16, CD2AP, H4C1, VPS9D1, COQ9, RFX3, MAP3K4, PARG, MX2, MMP8, ABHD1, PTPN1, USP22, CYFIP2, P2RX4, NRP1, ALYREF, SF3A3, PML, CRIPT, TAPBP, SLC7A6, SIX1, C1QTNF4, FZD1, PLEK, AGTPBP1, MUL1, EOMES, GAMT, SS18L1, MME, PLEKHA1, TRAM2, PIWIL2, AHCY, GOLPH3, DARS1, FNTB, UQCC3, UCP1, PINX1, SCRIB, CR1, SERPINB3, NLRP2B, MTF2, SIRT7, CELSR1, RIMS2, TYSND1, MMP9, ABCA1, ENDOG, MYEF2, CDH5, MAP2K5, AASS, CITED1, ANGPT1, ATP13A2, GALK1, CKM, CTNNB1, SNW1, GABRA3, SLX4, IFITM3, VKORC1L1, DHX9, SFRP4, ERRFI1, ABCA2, C2CD3, PGAM1, GFPT1, GABARAP, EHD3, PECR, RAB2B, LRP1, FGD1, ZBTB18, POLR1G, NTRK3, L3MBTL1, USPL1, BMP4, NPNT, GPR37L1, APCS, KANK3, CRP, RMI2, ITGA5, DDT, PTEN, IKZF3, AMFR, CNTF, TNFSF15, CCDC39, PRNP, BORCS5, STMN1, RASGRP1, PRG3, DCTD, GJA1, RAB21, KCNJ11, MAP3K1, CEMIP, HTR5A, TRAPPC10, ANGPTL3, SEH1L, MSH2, CCL7, TIGAR, INS-IGF2, CCR2, TLE1, ROCK1, IL27, ACTN2, FOXH1, GEN1, TIPARP, C5AR1, PCYT1B, NRXN2, ZFPM1, FLT1, HFM1, HGS, RHOA, IL34, FOXA2, GDF11, NPR3, SDHB, MDC1, RAB27A, ABHD10, POLR3GL, VAPB, EYA2, SLC26A8, GPSM1, WRN, GPX4, PRDM16, DKK2, RRAGA, RAMP3, TFR2, SUPT16H, CHIT1, NOTCH1, TAMM41, PSMD10, MT-CO1, MBNL1, EDEM1, BCAP31, EME1, PLCH1, PDHX, TNXB, FGR, INSRR, BTN2A2, TST, TSLP, ACVRL1, SYCP3, SLC18A1, ADRA1D, LAMP1, EMG1, CSRP3, CREBBP, MEPCE, ACSL3, MTNR1A, MCUR1, GK3, BCL2, EIF2B4, CAV3, PLA2G2E, CDC50A, ANXA1, ZFYVE21, WFS1, FFAR1, NALF2, ITCH, ZHX3, ANKRD13C, PTGES3, RBM19, CHORDC1, DUSP4, GDF2, CIDEB, CDX2, TBCD, CHEK1, SRSF1, SLC35B3, CSNK2B, THPO, CFC1B, AP3D1, UNC13B, ALDH3B1, B3GALNT1, VCP, SMARCA1, DMTN, DCK, MAP4K2, PLA2G2A, CFAP74, PRELID1, RANBP2, SCN10A, PDIA2, FOXF1, ZRANB3, SLC35C1, ALCAM, RPS6KA4, RARRES2, YY1, SEMA4B, NUS1, DUSP3, STARD4, SKI, CD74, NPPB, RPL11, RBFOX1, NTRK1, SDHD, KNL1, CDHR1, H2AX, ZC3H10, TAS2R30, NR1D1, ACADL, CTTN, DCTN4, ARG1, DPH1, YOD1, TOR1B, BASP1, JUN, GPX3, IL9, CELF3, PTH, RAD51B, AFDN, PLEKHA3, SLC14A2, ACTN4, SUN1, KDM3A, RXYLT1, PFKL, ASS1, ARRB1, MILR1, MTRR, IL13, FITM1, TRPV1, TNPO1, EMP1, UBE2C, MBP, PAX8, RYR3, QPRT, CLEC12B, FZD4, BTBD6, HSD3B7, MSRA, UTP15, SLC9A6, SPAG5, SLC2A13, ELOF1, DYNC2H1, SETD3, C1QBP, SLC6A6, OR7G2, ASPN, ERCC4, OR1B1, GMPR2, CD164, SLC35B4, SCARA3, EIF2AK1, APOA1, CSF3, AOC1, P2RY2, LIF, FBXW7, MAPKAP1, TERT, SMCHD1, PKD1, DOLPP1, HEY1, LYL1, BBS1, SLC37A2, NFKBIA, COX5A, KDM4A, SIRT5, UQCC2, RGCC, ZBTB17, HS6ST1, GCKR, SLC22A4, SCD5, PRMT7, LRRC14, METTL14, UBIAD1, PRDX4, UCKL1, CXCL12, SOX4, BATF2, MAPK13, RELN, GZMA, DDX39B, MACF1, ITGA3, SRD5A2, ARHGEF38, CLTRN, CD180, MYB, LSM14A, GMPR, GALNT8, KIT, PRMT8, G6PC1, LARP4B, MTMR2, IFT140, GALNT6, EFNB2, CPT1A, XBP1, ASXL1, USP3, MYOM2, PLA2G1B, MGRN1, FOXL2, EIF2B5, IRF4, ATAD1, S100A1, DBNL, EXOSC6, SLC25A16, NR0B1, WNT7A, MGMT, REST, GATM, SLC24A2, SLC25A2, CHRNB2, MARF1, KCNF1, MID1IP1, SMARCD1, IRF1, PDE6G, LUM, CRTC3, LOX, TMED9, RIGI, S1PR2, CCNB1, YTHDF1, CD4, IL22, CCND1, ADGRE2, CENPW, KLF11, PLA2G4D, PDXK, HMGCLL1, HYAL3, ALPG, GALNT7, SETSIP, CAMK1D, COL24A1, DAPK1, SMAD4, INSR, HACE1, MEOX1, SLC25A33, NLGN3, OAS1, ZEB1, TIFAB, ADAMTSL1, SULT1C4, BTBD18, SLC39A12, CD177, AMD1, LRP2, RARG, VAPA, SYK, MPG, ABRAXAS1, HNRNPK, COA4, CCND2, HEXIM2, ARHGAP28, WNT7B, MECR, PSEN1, NSF, ANKFY1, STIM1, OGA, SMS, COX17, CCNK, IMPACT, ASNSD1, AIRE, PHB2, NOS1AP, ACSL1, RALB, RPS6, ABCC5, SLC30A9, POP7, LIG4, FZD3, HSPA5, STK24, MKKS, YTHDF2, FYCO1, F2RL1, GCSH, GPR18, PER2, CDK9, EIF1AX, RTN4R, SLC22A3, AIM2, MPI, APAF1, SH3GLB1, CERS4, ZNF143, KARS1, TRADD, AACS, BCL2A1, SMURF1, ACTR3, ARMC8, FEM1B, GABRP, CRB2, COL1A1, HEXA, DMXL2, AP1S1, XKR8, NOS3, ZFYVE27, NHERF4, ARHGAP12, CTNND1, HEXIM1, TPR, KCNE2, SCFD1, DRC12, DPYS, CDC34, RAB1B, PRKCI, OPRD1, USP25, LMO3, CSNK1D, ALDH1L2, APOBEC3D, AP3B2, SUSD2, CSHL1, NLGN2, SPICE1, TICAM1, ZFAND4, CACNG8, TMEM170A, SPHK1, MAGED2, WDR81, ATP5MG, SNX18, TSLIG3A, UVRAG, KIF26A, CTCFL, GRIN2D, TGM1, CPT1B, PTCD3, ARC, SKIC8, NME2, ASAH2B, KANK2, RIPK3, SLF2, FURIN, RPL21, HIPK2, SNUPN, RNF168, DHX58, CHID1, TUBGCP2, ATF3, AP4M1, PLAGL2, NOXA1, NIPBL, ST8SIA2, PLA2G4C, FRS2, COLEC12, GOSR2, SERPING1, UNC5CL, PKD1L3, GLRA2, RSPH9, TMOD2, BRF1, ZFAND6, TIMM29, METAP1D, TFAP2C, CXCL8, IGFBP5, RACGAP1, FUCA1, PARP2, SEMA5A, RALBP1, FBXO2, GLYCTK, DAPK2, H3-5, DUSP14, TPK1, SZT2, SLC11A1, CDKN1B, ANXA2, SEC61B, LILRB1, COPS4, TMEM50B, HFE, FGF8, SORT1, PLXNC1, WHRN, TBC1D2B, SLC34A3, CARMIL2, GBF1, FLG, TRPV3, ALDH5A1, WDR1, PDIA3, CHRM1, OSR1, FCN2, LATS1, HSP90AA1, DLX5, AKR1B1, KLF9, B3GAT2, SIN3A, SMARCB1, SFTPD, UTP18, BOD1, TENM4, SLC27A1, RPS8, LIN28A, CDHR2, DNMT3A, OR5T1, SUV39H2, HTR1F, CEACAM1, H1-8, MYOM1, STARD5, CARTPT, RFTN1, CPSF1, SHTN1, DR1, NNMT, GK, TRIM62, ORM1, VPS33B, ZC3H8, FIS1, PSMC4, MGAM, LYPLA1, PPAN-P2RY11, TSFM, ABCB4, CD84, MEMO1, CASR, MAP4, SEMA6A, CSNK1A1, SLC4A11, MPV17L, LMO1, SALL1, MSGN1, LDB1, PIK3R4, CAV1, TNNC1, ITGB4, MAVS, ATG13, NCBP2, HOXD3, CYP11B2, STARD3, GSDMD, ARTN, DICER1, PRKCE, ECI2, TRMT10A, MDH2, PRELID2, ABHD5, BCAR3, FPR2, PPP1CA, MEFV, CREB1, DMGDH, TAF11, BRF2, MCAM, RPS27L, RAB1A, PTPN18, HPGD, MTMR1, LBP, RYK, ENTR1, F7, IPPK, RAB11FIP1, NPHP3, NUBPL, IL33, TTBK1, CAP1, ACD, BAIAP2L2, HSPA6, HYAL1, MST1, UPF3B, KCNJ5, PARP4, PIK3CA, TTC39B, SYS1, UPF1, GTF2F1, PDCD6, MT3, RSAD2, AADAT, NCAN, RYR1, CD53, SGTA, WEE2, JAG1, NEUROD2, NOTCH2, CHUK, AK4, STPG1, EID2B, TMEM150C, BMP2, ENY2, TMEM119, GCLC, TOP3A, IK, SLC52A3, SLC35F6, HDAC4, HDAC6, MAN2A2, SCARA5, PROC, LHCGR, GCH1, TACSTD2, PAK1, UBE2H, FGB, ERLIN2, UGT1A1, OTULIN, KRT9, ARHGEF2, CACYBP, NEU4, HMGB1, ATP6AP1, AMDHD1, PUS10, CDKN1A, RRAGB, GRM7, TAL1, MAPK11, SLC25A38, P2RY11, BAD, YAP1, JUP, NCKAP1L, MYO16, ALOX15, PAX6, TPI1, IMP3, NR1I2, XRCC5, TKFC, SOX2, ABCA7, VTA1, REEP6, SLC27A2, NT5C1A, HSD17B6, HBB, TENM1, CLEC7A, EDN2, GTF3C3, POU2F2, FAM3A, ANO2, FLCN, CDT1, GDF5, FUZ, WDR48
